Paper: PMC8740535
Gene lists read by software from the paper's tables and supplementary files (Rummagene). Names were converted to human gene symbols, whatever the organism studied; row order is not kept.

Column: iovs-62-15-27_s003.xlsx-Stat_results-Unnamed_73
Caption: than 500 identified proteins showed significant differences in expression between the two groups (see **Supplementary Table S3**)  Supplement 3
Genes (591): C3, GAS6, COL11A2, CHST14, MMP19, FLOT2, ARSG, HYOU1, ANXA5, LOXL1, CRYBA1, AZGP1, DPP7, FBN2, PSMA7, LGALS1, PKP1, VCP, HSPE1, CHRD, YWHAB, LTBP1, TUBB4B, PRNP, CP, KPLCE, PDIA3, CPXM2, VIT, GC, PCYOX1, EPB41L2, PAMR1, PSMA1, GAA, ANXA6, NID2, MYH14, GXYLT2, PTGDS, TF, RTBDN, MAPK1, MGAT1, SERPINB3, CD55, EFEMP1, SBSPON, ATP6V1A, HNRNPC, IGFALS, GALC, SERPINB12, LMNA, F9, PFN1, PLOD1, ZFHX2, R3HDML, MYH10, BCAM, TUBB3, APOA1, LOXL2, LMNB2, CCN2, TIMP1, COL4A2, ADAMTS17, RPS9, TAGLN2, ATP5F1C, ELANE, WNT5B, PON1, LDHA, SLC5A3, UQCRFS1, P4HB, GAL3ST3, HS6ST2, TUBA4A, EEF2, LGI4, HAL, FGF22, CD9, ANXA11, WNT10A, EPDR1, RAC1, DIPK2A, CTSZ, PDLIM2, CFH, BMP8A, SOD1, TGFB3, ME1, CYB5D2, LAMB1, TPM1, NQO1, CTSV, B3GALT6, PLBD1, GANAB, PGRMC2, EFEMP2, GAL3ST1, KPRP, CTSH, PSMA4, SLC25A5, MATN2, ITIH5, CHST12, FBLN1, ICE2, TGFB2, LOC102724652, MGARP, TKT, H2AX, AMBP, PCSK6, INHBC, CRB2, COTL1, B3GALT1, WSCD1, ST6GALNAC4, B4GAT1, ALDH2, PGD, MACROH2A2, ACP5, TPP1, HNRNPU, CCDC80, RPS13, RPL7, CRABP2, AQP5, MFAP2, ADGRA3, CAPN1, SPOCK3, PLEC, TGFBI, F2, APOD, PLTP, THSD4, LGALS3, B3GALT5, WIF1, ALDH1A1, PCOLCE2, FLG, CTSD, MAMDC2, OLFML3, FGB, CRYBB1, LOXL3, TOR1A, WSCD2, PRDX1, SH3BGRL3, PGAM1, LANCL1, CDH1, CANX, PARK7, GSDMA, EIF4A1, UBA1, LGI3, DPYSL2, SFRP5, FLG2, DSP, HNRNPH1, MMP28, MANBA, ADAMTS16, ALOX12B, CRYGS, CHST7, COL4A1, MT-CO2, S100P, SLC25A3, MSN, GPI, RPS6, COL4A6, CALML5, LTBP2, RPS16, ARF3, RAB1B, YWHAE, EEF1A1, DSC3, FBLN5, DSC1, FREM1, NTN3, CHADL, SEMA3C, PPL, EMILIN3, PGK1, FN1, GGCT, SLPI, MACROH2A1, PRDX6, RAB14, CTSC, RBP1, PFKL, ABHD14A, LGI1, CD151, CRYBB2, PHGDH, MYH9, RPS15A, RNASE4, H1-4, APRT, GALNT10, ITIH4, ATP5F1B, CSTA, WNT5A, GAPDH, CPZ, SPRR1B, EMILIN1, ANXA7, MGP, SPARCL1, SNTB2, PIGR, VIL1, FUCA2, CNMD, S100A7, ATP1A1, EIF6, CAT, CFL1, COX4I1, CPNE3, PDGFA, EHD1, CDSN, RPS2, COL4A4, SCUBE3, ASAH1, UGGT2, CTSA, FRZB, COL5A2, ACTN4, LDHB, JUP, CXCL14, VTN, FBN1, VDAC2, MMP2, CHST11, SNED1, DCD, LEFTY2, PSMA3, TOR2A, PRSS56, AKR1B1, TIMP3, NID1, GRB2, RPS3, S100A10, HRG, NAGA, CTNNA1, PPIB, GDF10, VWA1, TP53I13, RAB7A, GM2A, WNT7A, CXCL12, DSG1, ACTB, OLFM3, HS3ST1, SERPINF1, PMEL, MEST, METRNL, THBS4, COL18A1, FLNA, BMP7, AHSG, HSPD1, SCUBE2, S100A4, ADAMTS10, LOXL4, SLC25A6, PRDX2, NTF3, GRIA4, CTSF, CPB2, C4B, OAF, VCL, ADAMTSL5, DDAH1, CLEC18A, OPTC, ATP5F1A, SERPINA12, MAPK3, IL36G, MAN1C1, CTSB, ADAMTS5, AMIGO2, CRLF1, SPON1, LAMA5, LAMC1, SCUBE1, NCCRP1, APOE, ASPRV1, APOC1, PFKP, ARG1, PRSS23, PLG, WNT2B, SOD3, FJX1, ASPH, RTN4, LYZ, BMP5, IDE, OLFML1, POF1B, ALDH9A1, PLA2G4E, TUBB, RAB4B, IGFBP7, S100A9, ITM2C, TGM3, GLB1, S100A8, FKRP, LFNG, GDI2, TSKU, RBP3, AGPAT1, H2BC11, AHNAK, GAL3ST4, HTRA1, PLD3, NME3, IGFBP5, PPIA, CXCL16, PSAT1, UQCRC2, HSPA1A, LAMA4, SLC2A1, C17orf58, NCAM1, CNN3, NME2, H4C1, MFGE8, WDR1, A2ML1, A2M, PPM1L, CCT6A, ELN, CCDC3, ENO1, GDF15, LIPC, S100A6, H2AC4, FRAS1, F5, IGLL5, ALDOA, LCN1, ATP1B1, AGRN, PDGFB, TUBB8B, FGG, WNT7B, GDPD3, LTF, GSN, SEMA3A, HSP90AA1, CAPG, DYNC1H1, COL8A2, SEMA3F, MFAP4, ARSI, ASS1, C1QB, UBB, ITGA2B, VIM, BCL2L13, HNRNPK, COL2A1, APMAP, TNFSF13, ITM2B, PXDN, CS, COL4A3, CXCL13, PRELP, AQP1, QPCT, COL26A1, SERPINE2, IL17D, CA11, LPL, COL5A1, CRYBA4, SRD5A2, TUBA1A, COL4A5, CIRBP, LGALS7, TPM3, FAM20A, S100A13, PPP1CC, PRG4, ALAD, SBSN, LAMB2, QSOX1, TFPI2, CPA6, GLA, PRCP, SOSTDC1, LTBP3, SFRP2, GPNMB, BLMH, HEXB, MYO1C, HS6ST1, TPM2, HMCN1, CEMIP, BMPER, SERPINC1, GOLGA3, PLS3, SCPEP1, H1-5, CHST6, GLDC, LGI2, PRDX5, CLU, ITIH2, ERLIN2, COL5A3, RS1, DDX3X, LRRN2, TTR, APCS, PRSS35, SFRP1, CALML3, RAB11A, PEBP1, UBE2D3, ANXA2, TOR1B, YWHAZ, FBLN7, CRTAC1, HP, VEGFB, CD47, FABP5, HSPA8, SFN, PLA2G2A, PCSK2, GPX3, PDIA6, ARL6IP5, CHRDL1, ACTC1, PIP, CRYGD, NUTF2, METRN, TNFRSF11B, CPA4, TXN, H1-2, H2BC12, LRP1B, SEMA3G, TGM1, CNTNAP1, GSTM3, RPL22, HNRNPA2B1, HNRNPA3, HSPA2, SEMA3B, MUCL1, UQCRC1, ACP2, PAPLN, TPI1, EPPK1, HSPA5, HSPG2, ANGPTL4, PRSS3, WNT6, HSPB1, PCSK5, TINAGL1, DCXR, SERPINB4, GDF11, GNB1, ALDOC, IMMT, AFP, FGA, DCT, EDIL3, GFAP, HS3ST3B1, FLNB, RPL13, ANXA1, WNT4, SERPINB1, ITIH3, PCMT1, SELENBP1, ARR3, EEF1G, ANXA4, CASP14, VDAC1, MAN1A1, PKM, CRY2

Column: iovs-62-15-27_s004.xlsx-Quant_results-Unnamed_66
Caption: single 16-plex TMTpro-based analysis. In total, 1136 different proteins were detected in AH samples (**Supplementary Table S4**)  Supplement 4
Genes (1026): SAA4, GSTO1, SPOCK2, PDIA3, FTH1, PON1, NBL1, UGGT1, PSMA1, GPLD1, LTBP4, PSMA7, SDC4, FAM20B, KERA, PPM1L, SMOC1, COL9A2, CDON, GUCY2D, CPXM2, HLA-DPB1, SLITRK5, TGFBI, FLT1, SEMA3B, CLSTN2, PTPRK, CP, CST1, ENO2, LSR, PLD3, FCGBP, S100P, LCAT, C6, SEMA3G, RBP1, SERPINA12, KNG1, SERPINA3, RNASE4, SDF4, F11, NGFR, OMG, GSR, TAGLN, MAN1C1, PLOD3, C1QL2, CNDP1, PCDHAC2, SERPINE2, CAPN1, NPTX1, POMGNT1, JAM2, APOL1, ITIH5, MYOC, SLC25A3, AKR1A1, OPCML, PGLYRP2, CHAD, CA3, COLEC12, PGAM1, MEGF9, ITLN1, FGG, GM2A, CACHD1, DSC1, GOT2, SCG5, LOC102724971, CNTNAP4, STC2, OPTC, TGM3, CAPZB, FBN1, CTSO, NPVF, TGM2, S100A9, SOD2, VCP, COL2A1, NPTX2, NRXN2, CD44, ANGPTL1, ABI3BP, QSOX2, LGMN, VTN, ADAMTSL4, DEFA1, HBD, SHBG, PTPRZ1, ATP6AP1, PDGFD, APOA2, CTSL, PKM, H1-2, LFNG, SIAE, PLA2R1, SEMA3E, NCAM1, PRDX5, SPON2, DCN, GSDMA, CLU, H2AX, MXRA5, CTHRC1, SPARC, COL9A1, VIM, SEMA6A, SELENOF, RNASET2, GDF11, ANPEP, EYS, UBB, BTD, LGI3, CAPG, CHIT1, PLG, CPB2, GPX3, ADAMTS5, PFN1, IL1RAP, SERPING1, LSAMP, CRYGS, SPP1, C8G, FLG2, COL1A1, GALNT18, SEZ6L2, PRDX2, HPX, TUBA4A, TMSB4X, EHD1, P4HB, A4GALT, CRTAC1, HSP90AA1, CD14, CRHBP, APOA1, MEGF10, LRP2, VSIG8, CLEC3B, PI16, EEF2, FSTL1, PMEL, LAMP2, SERPINB12, SPTBN4, F13B, MYH14, HEXB, ALDH7A1, EPHA7, LACRT, TGM1, LGALS3BP, CPE, JUP, EIF4A2, COL4A1, ALDH3A1, LDHB, PRSS1, PDLIM1, ADAMTSL2, NCAN, MST1, THSD7A, SEMG1, EML2, CNMD, RARRES1, LTBP1, FAM20C, LGALS1, SERBP1, CNTN4, CADM1, ARSA, ECM2, FBLN5, MAN1A2, PLBD1, CD55, SPOCK1, CAPNS1, PPT1, SERPINF1, FLG, CFL1, SOD3, CNTNAP2, GNPTG, RAB7A, AGRN, SFRP1, ACTN3, TIMP1, CAPN2, ARF3, LUM, CSTA, COL22A1, PDIA6, PARK7, SERPINB3, IMPG1, HGFAC, EEF1A1, SLIT3, IGFBP6, AMIGO2, LMNA, EGFLAM, CDH3, CRYBA4, CHL1, LCN1, TXN, NUCB1, F2, TMED4, CRYGD, C8A, SCLT1, ALCAM, COL15A1, TPT1, F9, MAN2B1, IGFBP4, APOD, CD163, KLK6, ENTPD6, APOC3, NRXN3, IGFBP3, THY1, ADAMTS1, CTSC, ACTA2, BLMH, CLSTN3, HSPA5, ISLR, GALNT4, PVR, CALML3, FSTL5, CHRDL1, EEF1G, GPNMB, TUBB, CRABP1, ACE, SCPEP1, VASN, CTSF, HSPD1, F12, TYRP1, ASGR2, VWF, CHST10, LYZ, NPEPPS, CDH13, MDGA1, LRP8, ICAM2, ENPP4, SERPINF2, ART3, CRIM1, CLEC18B, DPP7, CFHR5, FLNA, REG1A, VCAN, NLGN4X, SPRR2D, BCHE, PCOLCE, TAGLN2, ANGPTL2, CPN2, SERPINA7, PGM2, CCN2, CBLN2, MYDGF, NAXE, MAP4, PDCD6IP, MSLN, PEPD, LOXL3, COL6A3, CRYBB1, LIPC, SCUBE2, RNASE1, PRSS3, RPLP2, C1QL1, POFUT4, SERPINA6, PPIA, ANXA1, CALR, PTK7, C2, CTBS, GALNT1, OLFM2, APEH, VSTM2B, IGFALS, HYOU1, GPC6, SPOCK3, PROS1, B3GNT9, CTSB, CXCL16, MGAT1, HPRT1, EZR, SEMA7A, DNASE2, WFDC2, MANBA, INHBB, NTRK2, IGLL1, PROC, GLO1, PVALB, SEMA3A, S100A6, SPRR1B, TPI1, NEO1, MUC5B, GPC1, COL11A1, LAP3, BMP3, SERPINA5, METRN, IGF2, PTPRD, RTBDN, HRG, ANXA11, GLG1, DNER, LTF, PSMB1, NELL2, RPLP0, CD59, MFAP2, PLEC, DSP, HNRNPA2B1, EMILIN1, BASP1, LRP11, ALOX12B, MAN2A2, PRAP1, CORO1A, IGFBP7, NDNF, MAN2A1, ORM2, TF, SIRPA, SCG2, ZG16B, MFGE8, DDAH2, SERPINB1, NFASC, CREG1, ADGRL3, ALDH1A1, NUCB2, ARR3, VWA1, VGF, PSMB5, POSTN, SLC25A5, NAGLU, LMAN1, EPHB2, TFPI2, CAPZA1, CXCL14, EDN3, SORT1, C4A, PPT2, LAMA5, GALNS, FMOD, NEU1, TGFB3, OAF, PCSK2, CNTN3, TALDO1, PBXIP1, S100A7, TTR, CA14, NRN1, SERPINA4, ERP44, ACTN1, TUBB4B, ASAH1, PTPRG, NAGA, BCAN, LAMP1, KLK11, ST8SIA3, MXRA8, CFD, RARRES2, GNS, BST1, TWSG1, GDI1, NID1, VDAC2, PCDH8, VSTM2A, SAG, IGFBP5, H4C1, SPRR3, SLC3A2, SGCE, PAPLN, GNPDA1, A2ML1, CRYBB2, DKK3, CRISP3, MPO, PLA2G2A, SPINK4, CTSA, AXL, PSAT1, CLTC, KLKB1, CSTB, CALM1, ATP6AP2, C16orf89, FGFBP2, C1S, PLTP, PTGDS, PRG2, ANXA2, EFNB1, PRDX6, CAMP, MFAP4, PEBP4, PLXDC1, CAT, ME1, PGM1, BMP5, ARSB, SAA1, PXDN, BLVRB, EXTL2, CDH1, H2BC12, TFPI, CD248, CFH, S100A4, RAB14, LTBP3, PPL, EPPK1, C7, B4GALT1, CHST14, HBB, ITIH3, PGK1, IMPG2, CRYGB, C8B, TPP1, SERPINB5, ALDOB, AGL, HLA-B, GALNT2, CYTL1, NLGN1, ATP5F1A, FBLN1, SERPINC1, RELN, CTSH, TNC, LGI1, PCDH19, AHSG, MSTN, C1QB, PPBP, F13A1, PRELP, CPA6, ACP2, ATRN, CTSD, SEZ6, BGN, WFIKKN2, TNR, CHI3L1, CA2, SERPINA10, ATP5F1B, LDHA, PAM, IDE, MGARP, ARG1, THBS1, RNH1, CAP1, SCGB2A1, CHGA, EPHB6, MMP2, AGT, ADAM15, DCD, CFI, MXRA7, SBSN, PRSS35, DPP3, ALDOA, DAG1, ALDOC, LTBP2, ITM2B, C1QTNF5, CD5L, SPARCL1, SLPI, UBE2N, WIF1, CCL14, SCG3, F10, TIMP3, COL9A3, GKN1, ADIRF, PTPRF, SELENOP, CKM, COMT, YWHAB, FTL, ADGRL1, S100A8, CFHR1, TNXB, CST6, ASPH, NTM, CRISPLD2, TIMP2, SERPINB6, MASP2, PTGES3, PLBD2, LAMC1, MAN2B2, EFEMP1, FAM3C, NME2, CLUL1, ALAD, YWHAQ, ITGBL1, RBP4, LYPD3, XYLT1, S100A10, SEZ6L, LGALS7, MGP, BMP1, ACTR3, TUBA1B, SEMA4B, SEMA4A, RAB1A, YWHAG, RAB4A, NRP1, CDH6, MGAT5, WDR1, ARPC4, SPINK5, LRG1, TNFSF13, NRCAM, AMBP, SORL1, BMP7, MIF, PAPPA2, NOMO3, GSN, ACTB, SFN, YWHAE, CHGB, ROBO1, PRG4, IQGAP1, LEFTY2, B3GNT2, AGA, H1-5, GPC4, VCAM1, FSCN1, SPON1, ABHD14A, PRKCSH, COL5A1, GAPDH, FSTL4, DDR1, GAA, FGA, HMCN1, CRYGC, APLP2, EFNA5, SMPDL3A, SERPINI1, CA11, PCDH1, SELL, APOC1, EFEMP2, AKR1C2, SIL1, FAH, LINGO3, COL3A1, DLK2, RPS12, GAS6, DBI, TKT, CASP14, HLA-DRA, ASAH2, PCMT1, RNASE2, HSPA8, PIK3IP1, ANXA4, PYGB, AMY2A, TGFB2, CYCS, CTSV, FABP5, CLSTN1, MINPP1, GALNT7, ITIH2, GPR37, KPLCE, NPC2, C1RL, APOB, TSKU, ENDOD1, CDH2, CXCL12, GALC, YWHAZ, GOLIM4, PLXDC2, DSG1, FABP4, GRN, LMAN2, SFRP4, KPRP, CHRD, IDS, SERPINE3, MATN2, GLB1, VCL, VLDLR, GOT1, COL6A1, PCSK5, CADM4, CUTA, PIP, COTL1, SEMA3F, ARSG, LRRC4B, GFRA2, STIP1, ALDH9A1, SOD1, CRP, ANGPTL7, ACHE, PRDX1, GALNT10, SERPINB4, ORM1, MAN1B1, CALU, OLFM3, ARPC2, MAMDC2, C5, COMP, PNP, CFP, IL36G, IGLL5, LTA4H, SERPIND1, COCH, SORCS3, FGFR1, MSN, FIBCD1, AHCY, SH3BGRL3, KIAA0319L, RAB10, EPDR1, CDH4, C1QC, PLOD1, LAMB2, FRZB, C3, AHNAK, LCN2, CKB, SEMA6D, SFRP5, LYVE1, VIT, IL6ST, RCN1, OGN, APOM, SORCS1, OMD, LINGO1, NEGR1, HP, PCP4, NCAM2, HBA1, SELP, CANX, EFNB2, BOC, NRXN1, B3GALNT1, HABP2, IGF2R, FAM3A, AKR1B1, FN1, LIPA, RPS3, CFHR2, MYH9, APOC2, NCCRP1, CASQ2, PTPRU, ENPP2, FLNB, PROZ, MCAM, CMPK1, SNED1, CHID1, CNTN1, HSPA13, L1CAM, CDSN, ACO2, PLS3, SERPINB8, OLFML3, DNAJC3, PPIB, ECM1, C1R, DGCR2, GOLM1, SERPINB13, HSPB1, MEGF8, S100A2, OLFM1, TBCA, PRCP, GRIA4, VNN1, CHST11, CNTN2, GDI2, GGCT, FETUB, ANXA5, SH3BGRL, ACTN4, ARHGDIB, COL1A2, DSG2, HEBP2, TGFBR3, CFHR3, GANAB, XYLT2, HAL, SPRR4, SMPD1, C4BPA, HSPA1A, DPT, FUCA2, A2M, PGD, CDH5, PRTN3, CNDP2, AZGP1, PITPNA, METRNL, CANT1, CSF1R, ITIH1, APOH, VEGFC, CA1, PPIC, TMEM132A, F5, RS1, CHADL, LAIR1, MAN1A1, MYL6, SELENBP1, SERPINB7, NID2, ANG, PLXNB2, IDH1, GSS, PSAP, RCN2, RECK, PLA2G15, FOLR1, PCSK1, FBLN2, GNB1, NLGN3, MIA, HSPG2, NQO1, CLN5, LBP, ITIH4, CPAMD8, DSC3, UCHL1, ERAP1, SCUBE1, AFM, APOE, HS6ST1, TPM3, CA10, LOX, APOF, QSOX1, EFCAB14, HTRA1, MMRN2, CST3, CTSZ, C9, SFRP2, GLA, UNC5C, GGH, CADM3, RBP3, APOA4, PKDCC, LAMA4, CLIC1, SEMA3C, CFB, AEBP1, NTNG1, THBS4, TFRC, SLC38A10, GPI, WFDC1, PEBP1, VAT1, COL18A1, PTPRS, LOXL1, ADH7, POF1B, MEGF6, PIGR, KPNB1, RTN4R, GLOD4, LCP1, FUCA1, APLP1, ACYP1, LGALS3, UBE2V1, ADAM10, MRC2, A1BG, LAMB1, HEXA, PSME1, APCS, CTSS, IGFBP2, CPQ, EIF4A1, ALB, TGFBR2, THSD4, COL12A1, QPCT, GC, MET, B4GAT1, PKP1, DPYSL2, IL1RN, TCN2, MDH1, FGB, ENO1, NPPC, CTSG, CADM2, CPVL, PRNP
